Paper: PMC12864665
Source: Rummagene, which extracts columns of genes from supplementary tables. Genes are given as human symbols even where the study used another organism, and not in the table's order.

Column: mmc3.pdf-1-Gene_Symbol
Genes (25): ABCA1 ABCA4 ABHD12 ABLIM2 ADAM9 ADAMTS18 ADAMTSL1 ADGRA3 ADGRV1 AEBP1 AGK AGRN AHCY AIPL1 ALDH1L1 ALMS1 ANAPC1 ANKMY2 ARL2 ARL3 ARL6 ARR3 ARSG ASPH ATAT1

Column: mmc3.pdf-2-BBS1
Genes (43): BBS10 BBS12 BBS2 BBS4 BBS5 BBS7 BBS9 BEST1 BFSP1 BFSP2 BMP1 BSG C1QTNF5 CA4 CABP4 CACNA1F CC2D2A CCT2 CD109 CDH23 CDHR1 CEP290 CERKL CFAP418 CFHR2 CHMP4B CIB2 CLN3 CLRN1 CNGA1 CNGA3 CNGB1 CNGB3 CNNM4 CNP COL11A1 COL11A2 COL18A1 COL1A1 IFT38 LRMDA PCARE PRIMPOL

Column: mmc3.pdf-3-COL1A2
Genes (42): COL2A1 COL9A1 COL9A2 COL9A3 CPSF1 CRB1 CREB3L1 CRTAP CRX CRYAA CRYAB CRYBA1 CRYBA2 CRYBA4 CRYBB1 CRYBB2 CRYBB3 CRYGB CRYGC CRYGD CRYGS CSMD1 CTDP1 CTNND2 CTSH CYP1B1 CYP4V2 DHDDS DHX38 DMD DRAM2 DUT EGFLAM ELAVL4 ELOVL4 EMC1 EME1 EPHA2 EPHA8 EYS FAM161A WHRN

Column: mmc3.pdf-4-FBN1
Genes (40): FBN2 FHIP1A FKBP10 FLII FLRT3 FLVCR1 FNDC3B FOXE3 FRMD4B FSCN2 FYCO1 G6PD GALE GALK1 GALT GCNT2 GDF6 GFER GJA3 GJA8 GJD2 GNA14 GNAT1 GNB3 GNPTG GUCA1A GUCA1B GUCY2D HARS1 HGSNAT HIVEP3 HK1 HMX2 HOXA2 HPS1 HPS3 HS6ST1 HSD17B14 HSF4 NPBWR2

Column: mmc3.pdf-5-HSPB1
Genes (44): CRYAA HSPB6 HSPB8 IARS2 IDH3B IFIT1B IFITM5 IFT140 IFT172 IGF1 IL1RAP IL36B IL6 IMPDH1 IMPG2 INA INPP5E INVS IQCB1 KCNJ13 KCNV2 KIAA1549 KIZ KLHL7 KRTAP9-2 LCA5 LEMD2 LGMN LIM2 LIMK1 LOXL3 LRAT LRP1B LRP2 LRPAP1 LSS MAB21L2 MAF MAK MAP7D1 MC1R MCL1 P3H1 P3H2

Column: mmc3.pdf-6-MERTK
Genes (44): MFRP MIP MKKS MSMO1 MYH9 MYO7A MYOC NEIL2 NEK2 NEUROD1 NHS NMNAT1 NPHP1 NPHP3 NPHP4 NR2E3 NRCAM NRL NYX OCA2 OPA1 OPN1LW OTX2 P3H2 P4HA2 PANK4 PARP8 PAX2 PAX6 PAXBP1 PCDH15 PDE6A PDE6B PDE6C PDE6G PDZD7 PEX1 PEX2 PEX26 PEX7 PHYH PITPNM3 PITX3 PLA2G5

Column: mmc3.pdf-7-POC1B
Genes (37): PPFIA2 PPIB PRCD PRIMPOL PRKAA2 PRKCG PROM1 PRPF3 PRPF31 PRPF4 PRPF6 PRPF8 PRPH2 PTPRR PTPRZ1 RABEPK RASGRF1 RBM20 RBP3 RBP4 RD3 RDH11 RDH12 RGR RHO RHOD ROM1 RP1 RP2 RP9 RPE65 RPGR RPGRIP1 RPGRIP1L RPL4 RRM2B SAG

Column: mmc3.pdf-8-SANS
Genes (44): BLTP3B SCO2 SEMA3C SEMA4A SERPINF1 SIPA1L2 SIPA1L3 SIX5 SLC16A12 SLC24A5 SLC25A25 SLC28A1 SLC35E2B SLC39A5 SLC45A2 SLC4A7 SLC7A14 SLITRK6 SNRNP200 SNTG2 SP7 SPATA7 SPP2 ST14 TDRD7 TGFB1 TGFBI TGFBR2 TGIF1 TMEM114 TOPORS TRIM32 TRNT1 TSPAN12 TTC8 TTLL5 TTPA TUB TUBB4B TULP1 TYR TYRP1 UNC45B USH1C

Column: mmc3.pdf-9-USH1C
Genes (20): CIB2 DYNC2I2 USH1G USH2A USP45 VIM VPS13B WFS1 WHRN WNT1 WNT7B ZC3H11B ZC3H13 ZNF107 ZNF408 ZNF446 ZNF513 ZNF536 ZNF644 ZNF692

Column: mmc4.pdf-0-Forward
Genes (6): ATP5PF F2 F3 F5 F7 F8

Column: mmc5.pdf-0-Gene_Symbol
Genes (45): ABCA1 ABCA4 ABHD12 ABLIM2 ADAMTS18 ADAMTSL1 ADGRA3 AEBP1 AGK AGRN AIPL1 ALDH1L1 ANKMY2 ARSG ATAT1 BBS10 BBS9 BEST1 BFSP1 BFSP2 CA4 CABP4 CACNA1F CACNA2D4 CD109 CDH23 CDHR1 CEP290 CNGA1 CNGA3 CNGB1 CNP COL11A1 COL11A2 COL18A1 COL2A1 COL4A5 COL9A1 COL9A2 COL9A3 CPSF1 CRB1 CREB3L1 CRX IFT38

Column: mmc5.pdf-1-CRYAB
Genes (47): CRYBA4 CRYBB2 CRYGB CRYGC CRYGD CSMD1 CTDP1 CTSH DHX38 DMD EGFLAM ELAVL4 ELOVL4 EMC1 EPHA2 EPHA8 EYS FAM161A FBN1 FBN2 FLII FLVCR1 FNDC3B FRMD4B FSCN2 FYCO1 G6PD GALE GALK1 GDF6 GJA8 GNA14 GNAT1 GNB3 GNPTG GRK1 GRM6 GUCY2D HIVEP3 HMX2 HPS1 HPS3 HS6ST1 HSD17B14 IARS2 IDH3B IFT140

Column: mmc5.pdf-2-IFT172
Genes (47): IL1RAP IL6 IMPDH1 INPP5E KCNV2 KIAA1549 LCA5 LEMD2 LGMN LIM2 LIMK1 LOXL3 LRP1B LRP2 LRPAP1 LTBP2 MAK MAP7D1 MC1R MKKS MSMO1 MYH9 MYO7A MYOC NPHP1 NPHP3 NPHP4 NRL OCA2 OPA1 P3H2 P4HA2 PARP8 PAX2 PCDH15 PDE6A PDE6B PDE6C PDZD7 PEX1 PEX26 PITPNM3 POC1B PPFIA2 PPIB PRIMPOL PROM1

Column: mmc5.pdf-3-PRPF31
Genes (47): BLTP3B DYNC2I2 PRPF8 PTPRZ1 RABEPK RDH11 RLBP1 RP1 RP2 RPE65 RPGR RPGRIP1 RPGRIP1L RPL4 RRM2B SCO2 SEMA3C SERPINF1 SIPA1L2 SIPA1L3 SIX5 SLC24A1 SLC25A25 SLC28A1 SLC39A5 SLC45A2 SLITRK6 SNRNP200 SNTG2 SP7 SPP2 ST14 TDRD7 TGFBI TRPM1 TSPAN12 TTLL5 TUB TULP1 TYR TYRP1 UNC45B USH1C USH2A USP45 VIM VPS13B

Column: mmc5.pdf-4-WHRN
Genes (5): WNT1 ZC3H13 ZNF446 ZNF536 ZNF644

Column: mmc5.pdf-5-Gene_Symbol
Genes (38): ABCA1 ABCA4 ADAMTS18 ADAMTSL1 AEBP1 AIPL1 ALDH1L1 ANKMY2 ARSG BBS9 BEST1 CABP4 CACNA2D4 CD109 CDH23 CDHR1 CNGA3 CNP COL11A1 COL18A1 COL2A1 COL4A5 COL9A3 CPSF1 CRX CRYBB2 CRYGC CSMD1 CTDP1 DMD ELOVL4 EMC1 EPHA2 FBN2 FLII FNDC3B GALE GNA14

Column: mmc5.pdf-6-GNB3
Genes (42): HIVEP3 HPS3 IARS2 IFT140 IFT172 IMPDH1 LGMN LRP1B LRP2 LTBP2 MAK MAP7D1 MYH9 MYO7A MYOC P3H2 PARP8 PDE6A PEX26 PITPNM3 PRIMPOL PROM1 PTPRZ1 RABEPK RDH11 RP1 RPGRIP1 RPL4 SEMA3C SERPINF1 SIPA1L3 SLC24A1 SLC25A25 SLC28A1 SNRNP200 ST14 TRPM1 USH1C USH2A USP45 VPS13B WHRN
